Paper: PMC13240659
Gene lists read by software from the paper's tables and supplementary files (Rummagene). Names were converted to human gene symbols, whatever the organism studied; row order is not kept.

Column: v1.xml-Table_1-proCLIP
Genes (6): C6, ENPP3, NDUFA2, C4A, GRB7, NDUFA5
